Paper: PMC11119995
Gene lists read by software from the paper's tables and supplementary files (Rummagene). Names were converted to human gene symbols, whatever the organism studied; row order is not kept.

Column: diagnostics-14-01011.nxml-Table_1-Parameters
Genes (5): GAPDH, MMP2, MMP7, MMP8, TIMP1
